Gene lists read by software from the paper's tables and supplementary files (Rummagene). Names were converted to human gene symbols, whatever the organism studied; row order is not kept.

Genes (34): B2M, CCL18, CCL19, CCL2, CCL21, CCL3, CCL4, CCL5, CCL8, CD274, CD8A, CTLA4, CXCL10, CXCL11, CXCL13, CXCL9, GZMA, GZMB, HAVCR2, HLA-A, HLA-B, HLA-C, HLA-DRA, IDO1, IFNG, LAG3, PDCD1, PDCD1LG2, PRF1, STAT1, TAP1, TAP2, TBX21, TIGIT
Column: DataSheet_1.xlsx-Figure_5A-Unnamed_1
Caption: Click here for additional data file

Genes (443): ABL1, ABRAXAS1, ACVR1, AGO2, AKT1, AKT2, AKT3, ALK, ALOX12B, AMER1, ANKRD11, APC, AR, ARAF, ARID1A, ARID1B, ARID2, ARID5B, ASXL1, ASXL2, ATM, ATR, ATRX, AURKB, AXIN1, AXIN2, AXL, B2M, BABAM1, BAP1, BARD1, BCL2, BCL2L1, BCL2L11, BCL6, BCOR, BIRC3, BLM, BMPR1A, BRAF, BRCA1, BRCA2, BRD4, BRIP1, BTK, CARD11, CARM1, CASP8, CBFB, CBL, CCND2, CCND3, CCNE1, CCNQ, CD276, CD79A, CD79B, CDC42, CDC73, CDH1, CDK12, CDK4, CDK6, CDK8, CDKN1A, CDKN1B, CDKN2A, CDKN2B, CDKN2C, CENPA, CHEK1, CHEK2, CIC, COP1, CREBBP, CRKL, CRLF2, CSDE1, CSF1R, CSF3R, CTCF, CTLA4, CTNNB1, CUL3, CXCR4, CYLD, CYSLTR2, DAXX, DCUN1D1, DDR2, DICER1, DIS3, DNMT1, DNMT3A, DNMT3B, DOT1L, DROSHA, DUSP4, E2F3, EED, EGFL7, EGFR, EIF1AX, EIF4A2, EIF4E, ELF3, EP300, EPAS1, EPCAM, EPHA3, EPHA5, EPHA7, EPHB1, ERBB2, ERBB3, ERBB4, ERCC2, ERCC3, ERCC4, ERCC5, ERG, ERRFI1, ESR1, ETV1, ETV6, EZH1, EZH2, FANCA, FANCC, FAT1, FBXW7, FGF19, FGF3, FGF4, FGFR1, FGFR2, FGFR3, FGFR4, FH, FLCN, FLT1, FLT3, FLT4, FOXA1, FOXL2, FOXO1, FOXP1, FUBP1, FYN, GATA1, GATA2, GATA3, GLI1, GNA11, GNAQ, GNAS, GPS2, GREM1, GRIN2A, GSK3B, H1-2, H2BC5, H3-3B, H3-4, H3-5, H3C1, H3C10, H3C11, H3C12, H3C2, H3C3, H3C4, H3C6, H3C7, H3C8, HGF, HLA-A, HLA-B, HNF1A, HOXB13, HRAS, ICOSLG, ID3, IDH1, IDH2, IFNGR1, IGF1, IGF1R, IGF2, IKBKE, IKZF1, IL10, IL7R, INHA, INHBA, INPP4A, INPP4B, INPPL1, INSR, IRF4, IRS1, IRS2, JAK1, JAK2, JAK3, JUN, KDM5A, KDM5C, KDM6A, KDR, KEAP1, KIT, KLF4, KMT2A, KMT2B, KMT2C, KMT2D, KNSTRN, KRAS, LATS1, LATS2, LMO1, LYN, MALT1, MAP2K1, MAP2K2, MAP2K4, MAP3K1, MAP3K13, MAPK1, MAPK3, MAPKAP1, MAX, MCL1, MDC1, MDM2, MDM4, MED12, MEF2B, MEN1, MET, MGA, MITF, MLH1, MPL, MRE11, MSH2, MSH3, MSH6, MSI1, MSI2, MST1R, MTOR, MUTYH, MYC, MYCL, MYCN, MYD88, MYOD1, NBN, NCOA3, NCOR1, NEGR1, NF1, NF2, NFE2L2, NFKBIA, NKX2-1, NKX3-1, NOTCH1, NOTCH2, NOTCH3, NOTCH4, NPM1, NRAS, NSD1, NSD2, NSD3, NTHL1, NTRK1, NTRK2, NTRK3, NUF2, NUP93, PAK1, PAK5, PALB2, PARP1, PAX5, PBRM1, PDCD1, PDCD1LG2, PDGFRA, PDGFRB, PDPK1, PGR, PHOX2B, PIK3C2G, PIK3C3, PIK3CA, PIK3CB, PIK3CD, PIK3CG, PIK3R1, PIK3R2, PIK3R3, PIM1, PLCG2, PLK2, PMS1, PMS2, PNRC1, POLD1, POLE, PPARG, PPM1D, PPP2R1A, PPP4R2, PPP6C, PRDM1, PRDM14, PREX2, PRKAR1A, PRKCI, PRKD1, PRKN, PTCH1, PTEN, PTP4A1, PTPN11, PTPRD, PTPRS, PTPRT, RAB35, RAC1, RAC2, RAD21, RAD50, RAD51, RAD51B, RAD51C, RAD51D, RAD54L, RAF1, RARA, RASA1, RB1, RBM10, RECQL, RECQL4, REL, RET, RHEB, RHOA, RICTOR, RIT1, RNF43, ROS1, RPS6KA4, RPS6KB2, RPTOR, RRAGC, RRAS, RRAS2, RTEL1, RUNX1, RXRA, RYBP, SDHA, SDHB, SDHD, SESN1, SESN2, SETD2, SF3B1, SH2B3, SH2D1A, SHOC2, SHQ1, SLX4, SMAD2, SMAD3, SMAD4, SMARCA4, SMARCD1, SMO, SMYD3, SOS1, SOX17, SOX2, SOX9, SPEN, SPOP, SPRED1, SRC, SRSF2, STAG2, STAT3, STAT5A, STAT5B, STK11, STK40, SUFU, SUZ12, SYK, TAP1, TAP2, TBX3, TCF3, TCF7L2, TEK, TENT5C, TERT, TET1, TET2, TGFBR1, TGFBR2, TMEM127, TMPRSS2, TNFAIP3, TNFRSF14, TOP1, TP53, TP53BP1, TP63, TRAF2, TRAF7, TSC1, TSC2, TSHR, U2AF1, UPF1, VEGFA, VHL, VTCN1, WT1, XIAP, XPO1, XRCC2, YAP1, YES1, ZFHX3, ZRSR2
Column: DataSheet_1.xlsx-Figure_S1A-Unnamed_0
Caption: Click here for additional data file

Genes (11): ALDOA, ATP8A1, CCL2, CCL5, CD274, CD8A, CDKN3, ERCC1, HLA-A, IDO1, IL17A
Column: Table_1.xlsx-Table_S2-Unnamed_2
Caption: 1 . The baseline information of the main data sets included is summarized in **Table S1**  Click here for additional data file

Genes (11): ANGPTL4, ATP7A, AURKA, CCL3, CD27, CXCL10, GZMA, HLA-B, IL17RA, NDC80, PDCD1LG2
Column: Table_1.xlsx-Table_S2-Unnamed_3
Caption: 1 . The baseline information of the main data sets included is summarized in **Table S1**  Click here for additional data file

Genes (11): ANLN, ATP7B, C1orf116, CCL4, CD274, CTLA4, CXCL9, GZMB, HLA-C, RNASEH2A, RORC
Column: Table_1.xlsx-Table_S2-Unnamed_4
Caption: 1 . The baseline information of the main data sets included is summarized in **Table S1**  Click here for additional data file

Genes (10): ABCC1, BNC1, CCL5, CD276, CENPA, COL4A3, HLA-DRA, IFNG, PDCD1, TAP1
Column: Table_1.xlsx-Table_S2-Unnamed_5
Caption: 1 . The baseline information of the main data sets included is summarized in **Table S1**  Click here for additional data file

Genes (10): ABCC3, CCL8, CD8A, CXCL9, DOCK9, LAG3, MRGBP, SMC2, STAT1, TAP2
Column: Table_1.xlsx-Table_S2-Unnamed_6
Caption: 1 . The baseline information of the main data sets included is summarized in **Table S1**  Click here for additional data file

Genes (10): ABCC2, CA9, CCL18, CENPE, CMKLR1, CXCL10, HAVCR2, HOPX, IFNG, TAPBP
Column: Table_1.xlsx-Table_S2-Unnamed_7
Caption: 1 . The baseline information of the main data sets included is summarized in **Table S1**  Click here for additional data file

Genes (9): B2M, CCL19, CDKN3, CXCL9, HSD17B6, MT1H, PRF1, RAD51AP1, TIGIT
Column: Table_1.xlsx-Table_S2-Unnamed_8
Caption: 1 . The baseline information of the main data sets included is summarized in **Table S1**  Click here for additional data file

Genes (7): ATM, CCL21, COL4A6, CXCR6, IFT57, PLK4, TBX21
Column: Table_1.xlsx-Table_S2-Unnamed_9
Caption: 1 . The baseline information of the main data sets included is summarized in **Table S1**  Click here for additional data file

Genes (6): BCL2, CXCL9, DCBLD1, HLA-DQA1, MBIP, NMU
Column: Table_1.xlsx-Table_S2-Unnamed_10
Caption: 1 . The baseline information of the main data sets included is summarized in **Table S1**  Click here for additional data file

Genes (6): BCL2L1, CXCL10, ENO1, HLA-DRB1, KIF2C, NKX2-1
Column: Table_1.xlsx-Table_S2-Unnamed_11
Caption: 1 . The baseline information of the main data sets included is summarized in **Table S1**  Click here for additional data file

Genes (6): CXCL11, HLA-E, PIDD1, RRM2, SACK1B, TMSB15A
Column: Table_1.xlsx-Table_S2-Unnamed_12
Caption: 1 . The baseline information of the main data sets included is summarized in **Table S1**  Click here for additional data file

Genes (6): CXCL13, FOSL1, IDO1, KDM3B, SKIC3, UBE2C
Column: Table_1.xlsx-Table_S2-Unnamed_13
Caption: 1 . The baseline information of the main data sets included is summarized in **Table S1**  Click here for additional data file

Genes (18): CCL5, CD27, CD274, CD276, CD8A, CMKLR1, CXCL9, CXCR6, HLA-DQA1, HLA-DRB1, HLA-E, IDO1, LAG3, NKG7, PDCD1LG2, PSMB10, STAT1, TIGIT
Column: Table_1.xlsx-Table_S3-Table_S3_The_weightings_for_each_gene_in_the_T_cell-inflamed_GEP_signature
Caption: 1 . The baseline information of the main data sets included is summarized in **Table S1**  Click here for additional data file

Paper: PMC9946976
